Paper: PMC9403009
Gene lists read by software from the paper's tables and supplementary files (Rummagene). Names were converted to human gene symbols, whatever the organism studied; row order is not kept.

Column: fimmu-13-937327.nxml--CSC_target
Caption: CSC markers to validate their efficacy in phase I/II clinical trials. As shown in **Table 3**  The current clinical trials with CAR therapy targeting CSCsCD44CD133CD123EpCAMCD117ROR1CXCR4
Genes (6): CD24, CD38, CD44, CD47, CLEC12A, PROM1

Column: fimmu-13-937327.nxml--Target
Caption: CSC markers to validate their efficacy in phase I/II clinical trials. As shown in **Table 3**  The current clinical trials with CAR therapy targeting CSCsCD44CD133CD123EpCAMCD117ROR1CXCR4
Genes (6): CD44, CXCR4, IL3RA, KIT, PROM1, ROR1
